Paper: PMC5100879
Gene lists read by software from the paper's tables and supplementary files (Rummagene). Names were converted to human gene symbols, whatever the organism studied; row order is not kept.

Column: pone.0165835.s007.docx-0-Genes
Caption: measured similarly by real-time RT-PCR as described previously[16]. The primer sequences are shown in **S4 Table**  Primer sequences for real-time quantitative PCR for Hep3B cells.(DOCX)  Click here for additional data file
Genes (10): H1-2, H2AC6, CXCL3, H2AC18, CXCL1, H2BC21, GAPDH, H2BC12, CXCL2, CXCL8
